Paper: PMC3814056
Gene lists read by software from the paper's tables and supplementary files (Rummagene). Names were converted to human gene symbols, whatever the organism studied; row order is not kept.

Column: BMRI2013-187509.nxml--Gene_symbol
Caption: reactions were demonstrated fluctuated distinctly. We listed several genes and their related information in **Table 2**  Selected DEG in DKD for FVA analysisLPLGCNT3NNMTRRM2B3GNT1ASNS
Genes (5): RRM2, GCNT3, NNMT, ASNS, LPL
